Paper: PMC12063522
Gene lists read by software from the paper's tables and supplementary files (Rummagene). Names were converted to human gene symbols, whatever the organism studied; row order is not kept.

Column: CM-82-311.nxml-TABLE_2-Transcript
Genes (5): CTTN, SH3PXD2A, SH3PXD2B, WASL, WIPF1
